Paper: PMC7665001
Source: Rummagene, which extracts columns of genes from supplementary tables. Genes are given as human symbols even where the study used another organism, and not in the table's order.

Column: 41598_2020_Article_76684.nxml--Genes
Caption: the RNeasy Mini Kit (Qiagen, UK) consisting of RLT lysis buffer and washing buffers (RW**1**)  Specific forward and reverse primer sequences used in sqRT-PCR for the different geneForwardCD105CD90CD29CD14CD45NestinNANOGSOX2LPLALK-phosphataseOPNNeuNGFAPGAPDH
Genes (10): LPL GFAP THY1 SOX2 GAPDH CD14 ITGB1 SPP1 PTPRC NANOG
